Paper: PMC9901758
Source: Rummagene, which extracts columns of genes from supplementary tables. Genes are given as human symbols even where the study used another organism, and not in the table's order.

Column: pntd.0010802.s008.xlsx-supplemental_table_3-Gene
Caption: S1A Fig and **S3 Table**  Host gene differential expression.(XLSX)  Click here for additional data file
Genes (95): WARS1, MYO7B, CLEC18A, RECQL4, SLC6A12, ETV7, GRAMD1B, CTSL, SDC3, HLA-DMB, MYCL, IL18BP, C1QB, DRC8, APOL4, CCRL2, WLS, IRF7, GALM, CYP27A1, FBXO6, MSRB2, IDO1, DOCK4, MATCAP1, MEGF6, ANKRD22, TGM2, HLA-DRB1, LHFPL2, NRN1, CLEC4E, DNAJC1, KCNH3, SEPTIN4, ZBP1, ADCY3, LAMP3, H2AC19, CALHM6, SERPING1, TTC9, MYOF, ERLIN1, TIMM10, SMCO4, GBP5, SLCO4A1, NELL2, CD38, FRMD3, CD40, TUBA1C, ZNF438, FAM20A, TMEM176B, CD163, H2AC18, PDE7A, FKBP5, TMEM176A, ASCL2, GBP6, HSD3B7, TSPYL4, KCND1, SOCS1, C1QC, RUBCNL, RRM2, IL27, OLIG1, AIM2, GPR141, STK3, EZH2, P2RY14, SLAMF8, FAM43A, BATF2, NECTIN2, TSPAN13, VAMP5, UBE2S, NIBAN3, ACTA2, ATF3, CEACAM1, DHRS12, EXOC3L1, SOCS3, MKI67, MOV10, C1QA, PLAAT4
